Paper: PMC11141562
Source: Rummagene, which extracts columns of genes from supplementary tables. Genes are given as human symbols even where the study used another organism, and not in the table's order.

Column: peerj-12-17350-s002.xlsx-Sheet1-Unnamed_5; peerj-12-17350-s002.xlsx-Sheet1-Unnamed_6
Genes (1024): ABHD14B ABHD2 ACAA1 ACAA2 ACAT2 ACSM3 ACTB ADAP1 ADGRF1 ADH6 ADIPOR1 ADM ADRA2A AFDN AFF4 AGMAT AGPAT5 AHCY AHNAK AK3 AKAP13 AKR1A1 AKR1B10 AKR1C3 AKR7A2 AKR7A3 AKT1S1 ALDH1A1 ALDH2 ALDH3A1 ALG5 AMBP AMIGO2 AMN AMZ2 ANAPC15 ANKHD1 ANKRD12 ANKRD36C ANKRD37 ANO1 ANPEP ANTKMT ANXA1 ANXA10 ANXA13 ANXA2 ANXA3 ANXA4 AP1M2 AP1S1 APEH APIP APMAP APOA4 APOC1 APOE APOL1 APPL2 APRT AQP5 ARF1 ARHGAP11B ARHGEF5 ARSL ASL ASPM ASS1 ATAD3A ATF3 ATF4 ATIC ATP1A1 ATP1B1 ATP5F1A ATP5F1C ATP5F1D ATP5IF1 ATP5MC1 ATP5MC2 ATP5MC3 ATP5ME ATP5MF ATP5MG ATP5MJ ATP5PB ATP6V0E1 ATP6V1G1 ATRAID AURKAIP1 AVIL B2M BAZ2A BBC3 BBLN BCL10 BCL7C BDH1 BDH2 BEND7 BEX1 BEX2 BHLHE40 BLOC1S1 BLTP2 BMP4 BNIP5 BRCA1 BRD4 BRK1 BRSK1 BST2 BTF3 C11orf96 C12orf75 C19orf33 C1orf210 C6orf132 C9orf78 CA2 CADM1 CADPS CALB1 CALR CAMK2N1 CAPS CARMIL1 CAST CAT CAV1 CCDC186 CCDC198 CCL2 CCNL1 CD47 CD55 CD59 CD63 CD74 CD81 CD9 CD99 CDC20 CDC37L1 CDC5L CDKN1A CDKN2A CDV3 CEACAM5 CEACAM6 CEACAM7 CEBPD CEL CELA3A CENPF CES2 CFI CFTR CHCHD10 CHCHD5 CHDH CHMP1B CHMP2A CHMP4C CITED4 CLDN10 CLDN18 CLDN3 CLDN4 CLK1 CLPS CLTA CLTB CLU CMBL CMPK1 CNIH1 COG1 COL17A1 COL6A1 COMMD8 COQ2 COTL1 COX5A COX5B COX6C COX7B COX7C COX8A COXFA4 COXFA4L3 CPEB4 CPNE7 CPT1A CREBRF CRIP1 CRYL1 CSGALNACT2 CST3 CST6 CTDSPL CTNNB1 CTRB1 CTSC CTSD CTSE CTSH CTSK CXCL14 CXCL17 CXCL5 CXCL8 CYBA CYC1 CYCS CYFIP1 CYP3A5 CYS1 CYSTM1 DAAM1 DBI DCDC2 DCTPP1 DDAH1 DDIT3 DDIT4 DDOST DDT DDX5 DEDD2 DEFB1 DEGS2 DENND2C DENND6A DEPP1 DHCR7 DHRS9 DKK1 DMBT1 DNAJB1 DNAJB6 DNAJB9 DPH5 DPP3 DPYSL2 DSG2 DST DUOX2 DUOXA2 DUSP1 DUSP5 DUSP7 DUT DYNC2H1 DYNLRB1 DYNLT3 EBP EBPL ECM1 EEF1A1 EEF1A2 EEF1B2 EFHC2 EHBP1 EID1 EIF1 EIF3E EIF3F EIF3I ELF3 ELOB EMP2 EMP3 ENO1 EPCAM EPN1 EPS8 ERAP2 ERH ERICH5 ERO1A ERRFI1 ESD ETFB ETHE1 ETV3 EZR F11R F12 F3 F5 FAAP20 FABP5 FAM3B FAM3D FAR2 FASN FAT1 FBP1 FBXL20 FBXO32 FBXO45 FCGRT FGL2 FHL2 FLNB FLRT2 FN1 FNDC3B FOS FOXD2 FOXL1 FPGT FSTL3 FTH1 FTL FUS FXYD2 FXYD3 FXYD5 G0S2 GABBR1 GADD45B GADD45G GAPDH GATM GCHFR GCNT3 GDF15 GGCT GGT1 GIPC2 GKN1 GMDS GNAI2 GNAS GNB1L GNG7 GOLGA2 GOLGB1 GP2 GPAT2 GPATCH2L GPD1 GPR82 GPRC5A GPT GPX1 GPX2 GRB7 GRTP1 GSTCD GSTK1 GTF3A GTPBP2 GTPBP6 GUSB H1-0 H1-2 H2AC18 H3-3A H3-3B HADH HAUS3 HBA2 HBB HCFC1R1 HDAC1 HES4 HEXB HIGD2A HINT1 HLA-A HLA-C HLA-DMA HLA-DRA HLA-DRB1 HLA-DRB5 HMG20B HMGB1 HMGN2 HMGN3 HNF4A HNMT HNRNPAB HNRNPC HNRNPF HNRNPH1 HOXB2 HOXC10 HSD11B2 HSD17B10 HSD17B11 HSD17B12 HSP90AA1 HSP90AB1 HSPA1A HSPA1B HSPA4 HSPA6 HSPA8 HSPB1 HSPE1 HSPH1 HYAL2 IDH1 IDH2 IER2 IER5 IFI16 IFI27 IFI6 IFITM2 IFRD1 IFT172 IGFBP1 IGFBP3 IGFBP6 IGFBP7 IL32 ILF2 IMPDH2 IQGAP2 IRAK1 ISG15 ISG20 ITGA2 ITGA6 ITGB1 ITGB3BP ITGB4 ITGB8 ITM2B ITPA ITPRID2 JCHAIN JUN JUNB JUND KANSL2 KCNE3 KCNK1 KCNQ1 KHDC4 KIF9 KLF10 KLF4 KLF6 KLHL24 KLK10 KLK11 KLK6 KLK7 KPNA2 KRT13 KRT14 KRT17 KRT19 KRT23 KRT5 KRT6A KRTCAP3 KTN1 LAMB3 LAMP1 LARS1 LASP1 LBH LCN2 LDHA LEFTY1 LENG8 LENG9 LEPROTL1 LGALS1 LGALS3BP LGALS4 LLGL2 LMAN2 LMO7 LRRC75A LSM6 LSMEM1 LUC7L3 LY6K LYNX1 LYPD2 LYPLA1 LYZ MACC1 MACROD1 MACROD2 MACROH2A1 MAD2L1 MAFK MAL2 MANSC1 MAP1LC3B MAPK3 MARCKSL1 MAZ MCCC2 MCL1 MCM4 MCM5 MCRIP2 MDH1 MELTF METRN MGAT1 MGAT4B MGST1 MGST2 MICOS10 MIEN1 MIF MISP MKI67 MLPH MMP13 MMP23B MMP7 MORF4L2 MOSPD1 MPRIP MPV17L MRPL12 MRPL14 MRPL2 MRPL21 MRPL23 MRPL37 MRPL55 MRPS15 MRPS34 MS4A8 MSLN MT1E MT1G MT2A MTCH2 MUC1 MUC12 MUC13 MUC20 MUC4 MUC5AC MUCL3 MXD1 MXI1 MYL12A MYL6 MZT2B N4BP2 NACA NBPF15 NDRG1 NDUFA1 NDUFA11 NDUFA3 NDUFAF3 NDUFB1 NDUFB10 NDUFB3 NDUFB6 NDUFC2 NDUFS3 NDUFS5 NDUFS6 NDUFV1 NEB NEK2 NFIA NFIC NFIL3 NFKBIZ NHERF4 NIBAN2 NLRP2 NME1 NME4 NNMT NOP10 NOSTRIN NOXO1 NPC1 NPDC1 NPM1 NQO1 NT5DC2 NUDT8 NUP58 NUPR1 NXF1 OCIAD2 OCLN OGA OGDH OGFOD3 OLA1 ONECUT1 ONECUT3 OSER1 P4HA1 P4HTM PALLD PANK1 PARD6B PARK7 PCLAF PCNA PDAP1 PDCD2 PDIA3 PDIA4 PDIA6 PDLIM5 PDZK1IP1 PEBP1 PFDN5 PGD PGGHG PGP PHB1 PHB2 PHGR1 PI3 PIGR PIGU PIK3AP1 PIK3IP1 PJA2 PKHD1 PLA2G1B PLA2G2A PLAAT4 PLAC8 PLAT PLBD1 PLEKHA5 PLEKHG3 PLEKHH2 PMAIP1 PMS1 PNLIP PNPLA8 PNRC1 POLD2 POLR2L PPA1 PPA2 PPCS PPDPF PPIB PPP1CA PPP1R14B PPP1R15A PPP1R1B PPP2R1A PPP3CA PRDX1 PRDX2 PRDX3 PRKAR2A PRKG1 PRLR PRMT1 PRMT3 PROM1 PRP4K PRPS2 PRR13 PRRC2C PRSS33 PRSS8 PRXL2B PSAP PSD4 PSMA1 PSMA5 PSMA7 PSMB1 PSMB7 PSME1 PSME2 PTGER2 PTGES3 PTMA PTPMT1 PTPRN2 PTTG1IP PXMP2 QDPR QSOX1 RAB11FIP1 RAB5IF RABAC1 RAC1 RACK1 RAD51AP1 RANBP1 RANBP17 RAP1GAP RAP2B RARRES1 RASA3 RASEF RBBP7 RBM25 RBM3 RBM39 RBP1 RCN2 REG1A REG3A REG4 RER1 RERG RESF1 RETREG3 RFC2 RFC4 RHOA RHOB RIOK3 RMND5A RND3 RNH1 RNMT RO60 RPGR RPIA RPL10A RPL11 RPL12 RPL13 RPL13A RPL14 RPL15 RPL18A RPL21 RPL22 RPL22L1 RPL23 RPL23A RPL24 RPL28 RPL29 RPL3 RPL30 RPL32 RPL34 RPL35 RPL35A RPL36 RPL37 RPL37A RPL39 RPL4 RPL41 RPL5 RPL7A RPL7L1 RPL8 RPL9 RPLP0 RPLP1 RPLP2 RPS10 RPS11 RPS12 RPS13 RPS14 RPS15 RPS15A RPS18 RPS19 RPS20 RPS21 RPS23 RPS24 RPS26 RPS27A RPS28 RPS29 RPS3 RPS4X RPS4Y1 RPS6 RPS7 RPS8 RPSA2 RRBP1 RSL1D1 RSRC2 S100A10 S100A14 S100A16 S100A2 S100A4 S100A6 SAA1 SAT1 SCN9A SCP2 SDC4 SDCBP2 SDHC SDR42E1 SEC22C SEC61B SEC61G SEL1L3 SELENOW SERBP1 SERF2 SERINC2 SERP1 SERPINB2 SERPINE1 SERPINE2 SERTAD2 SETX SHC2 SKIC3 SLC12A2 SLC19A3 SLC20A1 SLC25A1 SLC25A3 SLC25A5 SLC25A6 SLC27A5 SLC33A2 SLC34A2 SLC35B2 SLC38A2 SLC39A11 SLC39A14 SLC3A1 SLC3A2 SLC40A1 SLC43A1 SLC4A4 SLC67A1 SLPI SMARCC1 SMARCD3 SMIM14 SMIM22 SNCG SNRNP200 SNRNP40 SNRPB2 SNRPG SNX7 SOD1 SOD2 SOX4 SOX9 SPAG9 SPATA6L SPCS1 SPINK1 SPP1 SPRR1B SPRR3 SREK1IP1 SRM SRRM2 SSU72 STARD10 STAT6 STMN1 STX1A STX2 SUB1 SUCLG2 SULT1A1 SUMO2 SUN1 SUPT5H SYNC SYNRG SYPL1 SYT13 SYT8 TACC1 TACSTD2 TAF7 TAF8 TBCA TCEA3 TCN1 TCOF1 TES TESC TEX264 TFDP1 TFF2 TFF3 TFPI2 TGFBR2 TGM2 THOC7 TIGD5 TIMM8B TIMP1 TIMP2 TINAG TINAGL1 TIPARP TJP2 TKT TLE1 TLE4 TM4SF1 TM4SF4 TM7SF2 TMA7 TMBIM1 TMEM134 TMEM141 TMEM164 TMEM168 TMEM176B TMEM238 TMEM39B TMEM54 TMEM63B TMSB10 TMX3 TNFSF10 TNFSF9 TNNT2 TOB1 TOMM20 TOP2A TOR1AIP2 TPM1 TPST1 TPT1 TRAP1 TRIB3 TRIM14 TRIM54 TRIM73 TRPV6 TSC22D1 TSEN34 TSPAN12 TSPAN15 TSPAN17 TSPAN33 TSPAN8 TSPO TSR3 TST TTC39A TTLL7 TTN TTYH1 TUBB TUBB4B TUFM TUT7 TXN TXNDC15 TXNIP U2AF1 UBB UBC UBD UBE2B UBE2C UBE2E3 UBE2H UBE2M UBE2S UBR2 UGCG UGT8 UHRF2 UNC93B1 UPF2 UPF3A UPP1 UQCC4 UQCRB UQCRC2 UQCRFS1 UQCRH UQCRQ USH1C USP49 UTP23 VAMP5 VCAM1 VCL VDAC1 VEGFA VIM VMP1 WDR12 WDR4 WFDC2 XRCC5 YBX1 YIPF3 YPEL3 YWHAQ YWHAZ ZBTB16 ZBTB45 ZFAND5 ZFC3H1 ZFP36 ZG16B ZNF117 ZNF217 ZNF281 ZNF292 ZNF703 ZNF91

Column: peerj-12-17350-s002.xlsx-Sheet1-Unnamed_10; peerj-12-17350-s002.xlsx-Sheet1-Unnamed_11
Genes (206): ACTG1 AGR2 AHI1 AKR1B10 ANKRD36 ANKRD36C ANXA10 ANXA2 ARGLU1 ARPC3 ATP5F1E BICDL2 BNIP3 C19orf33 C3 CA2 CALM2 CAPN5 CCNL1 CCNL2 CD55 CD63 CD74 CD9 CDK5RAP3 CEACAM5 CEACAM6 CEACAM7 CLDN10 CLDN3 COL16A1 COX17 COX6A1 COXFA4L3 CSRP1 CTSE DHRS2 DNPH1 DST DSTN DYNLRB1 EIF1 EIF4A2 EMC10 EPCAM ERN2 ERO1A FSTL3 FTH1 FXYD3 GAPDH GPRC5A GPX2 GRB7 H2AC18 H4C3 HMGN3 HNRNPA2B1 HNRNPH1 HSP90AA1 HSP90B1 HSPG2 HYLS1 IER2 IER5L IFI27 IGFBP1 IGFBP3 IGFL1 INTS1 IRF3 ITGB1 ITM2B JUN JUNB KHDC4 KLK6 KRT13 KRT17 KRT19 LASP1 LDHA LENG8 LGALS3 LGALS4 LMO7 LPIN1 LRRC1 LY6K MACROD2 MAGI1 MAP2 MCOLN1 MGST1 MIEN1 MIF MORF4L1 MUC1 MYL12A MYL12B MYL6 NCALD NDUFS7 NKTR NNMT NUDT4 NUPR1 P4HA1 PABPC1 PABPC4 PCM1 PDIA6 PGC PGGHG PI3 PIGR PKP4 PLAT PLAUR POLR2B POU2F3 PPDPF PPIB PRMT2 PSMB3 PTGES3 PTMA RAB11FIP1 REG4 RMND5A RNASE1 RPL10 RPL13 RPL17 RPL18 RPL21 RPL23A RPL3 RPL30 RPL38 RPL39 RPL41 RPL7A RPL7L1 RPL8 RPS13 RPS15A RPS16 RPS19 RPS24 RPS28 RPS3 RPS7 RPS9 RSL24D1 RSRP1 S100A11 S100A14 S100A2 S100A4 S100A6 S100A8 S100A9 SCML1 SELENOW SERP1 SFPQ SLC11A1 SLC25A37 SLC29A1 SLC35B2 SPCS2 SPINK1 SSR3 SSR4 STC1 SULT1C2 SUMO2 SYT8 TBCC TCF25 TCN1 TICAM1 TJAP1 TLE5 TM4SF1 TM4SF20 TMA7 TMED2 TMEM45A TMEM63A TMEM63B TMSB10 TPT1 TRERF1 TRIM44 TSC22D1 TST TXNIP UBR2 USP33 USP49 VAMP2 VEGFA YWHAZ ZKSCAN1

Column: peerj-12-17350-s002.xlsx-Sheet1-Unnamed_15; peerj-12-17350-s002.xlsx-Sheet1-Unnamed_16
Genes (891): A2M ABCA7 ABHD2 ABI2 ABTB1 ACOT11 ACSF3 ACTB ACTG1 ACVR1 ADGRG1 ADH6 ADIRF ADM2 AFDN AKAP9 AKR1B10 ALDH1A1 ALDOA ALDOB AMBP AMIGO2 ANAPC2 ANKRD10 ANKRD11 ANKRD36 ANKRD36C ANKRD54 ANP32B ANPEP ANXA1 ANXA10 ANXA2 ANXA4 AOC1 APCS APLP2 APMAP APOA1 APOA4 APOB APOE APPL1 AQP2 ARF1 ARFGEF1 ARGLU1 ARHGAP26 ARHGAP27 ARHGAP45 ARHGAP6 ARHGEF11 ARL14 ARL17B ARL3 ARPC1A ARPC1B ARPC3 ARPC5 ARPC5L ASPH ATAD3C ATG101 ATG9B ATP10B ATP1A1 ATP1B1 ATP5F1E ATP5MC2 ATP5MF ATP5MG ATP5MJ ATP5PD ATP6V0E1 ATP6V1F ATP6V1G1 ATP7A AVIL AXIN1 AZGP1 B2M B4GALT1 BAZ2B BBLN BICDL2 BIRC6 BLTP1 BLVRB BMP2 BMX BRD9 BRI3 BRWD1 BSG BTBD6 BTBD8 BTF3 BTG1 BTG2 BTN3A2 BZW1 C11orf96 C19orf18 C19orf33 C19orf53 C2CD4B C2orf72 C3 CA12 CA2 CACYBP CALB1 CALM1 CALM2 CAMK2D CAPN8 CARD10 CASR CATSPER2 CAV1 CAV2 CAVIN1 CAVIN3 CBFA2T2 CBR4 CCDC85B CCHCR1 CCK CCL2 CCNB1 CCNL2 CCNP CCPG1 CD44 CD55 CD63 CD81 CD93 CDA CDC5L CDK1 CDK10 CDK11B CDKN2A CDKN3 CDS1 CDV3 CEACAM5 CEACAM6 CEACAM7 CEL CELA3A CENPW CEP170 CES1 CFD CFL1 CFLAR CFTR CHCHD10 CHCHD2 CIB1 CISD1 CKLF CKS2 CLCN7 CLDN10 CLDN15 CLDN23 CLDN3 CLDN4 CLDN7 CLDN9 CLDND1 CLIC3 CLPS CLTA CLTB CLU CMYA5 CNOT3 COL17A1 COL18A1 COL27A1 COX5B COX6B1 COX6C COX7C COX8A COXFA4 COXFA4L3 CP CPA3 CPSF1 CRABP2 CRACR2B CREB5 CREBRF CRIP1 CRISP3 CSF3R CSKMT CST3 CSTB CTDSP1 CTSD CTSE CX3CL1 CXCL2 CXCL3 CXCL5 CXCL8 CYBA CYP3A5 CYP4F3 DAD1 DCBLD2 DCDC2 DDI2 DDIT4 DDX17 DDX54 DEFB1 DEGS2 DHRS9 DHX15 DIAPH2 DKK1 DLGAP5 DNAH2 DNAJC3 DNAJC7 DOCK5 DPYSL2 DSG2 DSTN DUOX2 DUSP1 DUSP5 DYNC2H1 DYNLL1 DYNLRB1 DYNLT3 EDF1 EEF1A1 EEF1B2 EEF1D EGR1 EHBP1L1 EHF EIF1 EIF3G EIF3H EIF4B EIF4E ELAPOR1 ELF3 ELK3 ELOC EMC6 EMP3 ENO1 ENY2 EPCAM EPN1 EPPK1 EPS8 EPS8L2 ERBIN ERICH1 ERN2 ERO1A ERV3-1 ETHE1 ETNK1 ETV6 FABP1 FABP2 FABP3 FABP5 FAM135A FAM162A FAM20A FAM3B FAU FBLIM1 FCGBP FERMT1 FIS1 FMNL2 FN1 FOS FOSB FOXP1 FTH1 FTL FUZ FXYD5 G0S2 GABRP GALE GALNT10 GAPDH GC GDAP2 GDF15 GIPR GKN1 GKN2 GLUL GMCL1 GNAS GNAZ GOLGA8B GP2 GPATCH3 GPRIN3 GPX2 GRIN2A GSTO1 GSTP1 GTF2I GTF2IRD2B GUK1 GULP1 H1-2 H2AC18 H2AZ1 H2AZ2 H3-3A H3-3B HAP1 HBA2 HBB HCK HECTD4 HERPUD1 HEXIM2 HINT1 HLA-A HLA-B HLA-DPB1 HLA-DRA HLA-DRB1 HLA-DRB5 HMGA1 HMGB1 HMGCS1 HNRNPA1 HNRNPA2B1 HOXB6 HPGD HSBP1 HSD17B2 HSP90AA1 HSP90AB1 HSP90B1 HSPA5 HSPA6 HSPA8 HYLS1 ID1 ID4 IFI27 IFI27L2 IFI6 IFT172 IGF2 IGFBP1 IGFBP2 IGFBP3 IGFBP4 IGFBP6 IGFBP7 IL32 INSIG2 IRAG2 IRF3 IRS2 ISG15 ISG20 ITGB1 ITGB8 ITM2B IVNS1ABP JCHAIN JPT1 JUN JUND KCNB2 KCNE1 KCTD12 KDELR1 KDM6A KIAA0232 KIAA0319L KIF12 KIF1C KIT KLC4 KLF6 KLHL27 KLK10 KLK6 KLK7 KLK8 KRT13 KRT14 KRT16 KRT17 KRT18 KRT20 KRT23 KRT5 KRT6A KRT7 KTN1 LAMA3 LAMB3 LAMC2 LAPTM4A LARP6 LCN2 LDHA LDHB LEFTY1 LENG8 LENG9 LGALS3 LLGL2 LMO4 LMTK1 LMTK2 LMTK3 LPIN1 LRBA LRFN4 LSM3 LSM4 LSM7 LY6D LYNX1 LYPD2 LYZ MACROD2 MAFG MALL MAN1A1 MAP1LC3A MAP3K20 MAP3K6 MAP4 MAP7 MAPK8IP3 MBOAT2 MELTF MFN2 MFSD8 MGST3 MICAL1 MIEN1 MIF MINDY1 MKI67 MLLT6 MMP1 MNAT1 MORF4L1 MPC2 MROH1 MROH7 MRPL13 MRPL14 MRPL2 MRPL41 MRPL55 MRPS10 MSLN MSN MST1R MT-ND6 MT1X MT2A MTDH MUC1 MUC16 MUC3A MUC4 MUC5AC MUC5B MUC6 MUCL3 MVP MYD88 MYDGF MYG1 MYH14 MYL12A MYL12B MYL6 MYO1F MYO6 MZT2B N4BP2L2 NABP1 NACA NAP1L1 NBEAL2 NBPF15 NCBP2AS2 NCF1 NCOA2 NCOA7 NCOR1 NDRG1 NDUFA12 NDUFA6 NDUFA8 NDUFB11 NDUFB2 NDUFB4 NEIL1 NENF NFIA NISCH NKTR NLRP2 NME1 NNMT NOL7 NOPCHAP1 NPC2 NPIPB5 NPLOC4 NPM1 NRDC NRP2 NSD1 NTM NUCKS1 NUPR1 OAF OCIAD2 OFD1 OGDHL OLFM4 ONECUT3 OSBPL5 OST4 OSTF1 P4HA1 PABPC1 PAEP PAQR3 PARP10 PARP14 PAXBP1 PBXIP1 PCBD2 PDCD5 PDLIM5 PDP1 PDZK1IP1 PEAK1 PEMT PEX26 PFDN5 PFN1 PFN2 PGC PGGHG PHGR1 PHLDA1 PHLDA3 PI3 PIGR PIK3C2G PIK3CG PKM PLA2G1B PLA2G2A PLAAT3 PLAT PLAU PLCG2 PLP2 PLXNB1 PLXNB2 PMEPA1 PNISR PODXL POLR2K PPA1 PPIA PPP1R12B PPP1R14B PPP1R16A PPP1R9A PPP2R1A PRDX6 PRELID1 PREX1 PRPF38B PRRC2C PRRG2 PSCA PSMA7 PSMB5 PSMB7 PSMD8 PTGES3 PTMA PTMS PTOV1 PTPRF PTPRS PTPRU PTPRZ1 PTTG1IP RAB2A RAB40C RABAC1 RABGGTB RAC1 RACK1 RALA RAN RANBP17 RARRES1 RASSF6 RBBP4 RBM15 RBM5 RBM6 RBM8A RBP1 RBX1 RDH13 REG1A REG4 REXO2 RGS13 RGS17 RHEB RHOB RHOT2 RHPN1 RNF181 RNF213 RNF7 RPL10A RPL11 RPL13A RPL14 RPL15 RPL17 RPL21 RPL22 RPL22L1 RPL23A RPL26 RPL27A RPL28 RPL29 RPL34 RPL36 RPL36A RPL36AL RPL37 RPL37A RPL38 RPL4 RPL5 RPL7 RPL9 RPLP0 RPLP2 RPS10 RPS11 RPS13 RPS15A RPS20 RPS21 RPS25 RPS3A RPS5 RPS8 RPS9 RPSA RRBP1 RSRP1 RUFY3 RWDD1 S100A10 S100A11 S100A13 S100A14 S100A16 S100A2 S100A4 S100A6 SAA1 SACK1A SAFB2 SAMD10 SAT1 SAV1 SCD SEC61B SEC61G SEL1L3 SELENOW SELL SERINC2 SERP1 SERPINE2 SESTD1 SET SETBP1 SETD5 SF3B3 SF3B6 SFN SFPQ SH2D6 SH3BGRL3 SH3BP2 SH3RF1 SHC2 SHH SHROOM1 SI SIVA1 SKP1 SLAMF6 SLC15A2 SLC19A3 SLC25A3 SLC25A5 SLC25A6 SLC26A3 SLC30A5 SLC34A2 SLC39A14 SLC3A2 SLC40A1 SLC43A2 SLC44A4 SLC4A4 SLC6A20 SLPI SMIM26 SNCG SNRNP200 SNRNP25 SNRPB SNRPD1 SNRPD2 SNU13 SNX18 SOD1 SORBS2 SOX4 SPIB SPINK1 SPINT1 SPINT2 SPRR3 SPTBN1 SQSTM1 SRRM2 SRSF10 SRSF11 SRSF9 SSR4 STARD10 STAT6 STK38 STK39 STRIP2 STX3 SUCLG1 SUMO2 SYNE2 SYNM SYT8 SYTL2 TAC1 TAF3 TAMALIN TCF25 TCN1 TFF1 TFF2 TFF3 TGFBI TGM2 TIA1 TIMP1 TIMP2 TK1 TM2D1 TM2D3 TM4SF1 TM4SF4 TMBIM6 TMC5 TMEM14C TMEM158 TMEM165 TMEM168 TMEM238 TMEM258 TMEM33 TMEM54 TMEM80 TMEM88 TMOD2 TMPRSS15 TMSB10 TMSB4X TNFAIP2 TNFRSF14 TOMM20 TOMM5 TOMM7 TOP2B TPM1 TPM2 TPM3 TPT1 TRAF3IP3 TRAK1 TRIM31 TRPM4 TSEN2 TSHZ2 TSPAN33 TSPO TSTD1 TTN TUBA1B TUBB TXN TXNIP UBA3 UBA52 UBB UBC UBE4B UBL5 UPK1B UPP1 UQCRB UQCRQ USP24 USP53 UTRN UXT VAMP8 VCL VDAC2 VEGFA VIPR1 VMP1 VNN1 VPS13A VPS13C WDR19 WDR83OS WFDC2 WNT7A WSB1 WWTR1 XAF1 XKR8 YBX1 YIPF3 ZBTB7A ZCRB1 ZFP36L2 ZNF17 ZNF3 ZNF331 ZNF410 ZNF569 ZNF573 ZNF587 ZNF766 ZRANB1 ZRANB2

Column: peerj-12-17350-s007.csv--gene
Genes (699): ABHD2 ABHD3 ABI1 ACADVL ACTN4 ADD1 ADIPOR1 ADM AFF4 AGR2 AGR3 AKAP9 AKR1B10 AKR1C3 AKR7A2 AKR7A3 ALDH1A1 ALKAL2 ALOX5 AMBP AMD1 AMN ANKRD12 ANKRD36C ANXA1 ANXA10 ANXA2 ANXA4 AOC1 APOL1 APRT AQP1 AQP5 ARF1 ARF4 ARGLU1 ARHGAP12 ARHGAP5 ARL4A ARRDC3 ASPH ASS1 ATF3 ATG12 ATP1A1 ATP1B1 ATP2C1 ATP5IF1 ATP5MC1 ATP5MC3 ATP5ME ATP5MF ATP5MG ATP5MJ ATP5PO ATP6V0D1 ATP6V0E1 ATP6V1G1 AVIL AZGP1 AZIN1 B2M BCAS1 BCL10 BHLHE40 BIRC6 BMX BNIP3L BPTF BRD2 BROX BTG1 BTG2 BUB3 BZW1 C11orf58 C12orf75 C19orf33 C3 C9orf78 CA2 CALM1 CALM2 CAST CCDC186 CCL20 CCNL1 CCSER1 CD164 CD46 CD55 CD74 CD81 CDC42EP5 CDCP1 CDKN1A CEACAM5 CEACAM6 CES2 CFL1 CFTR CHCHD10 CHMP1B CHMP4B CIRBP CITED4 CKLF CLDN10 CLDN18 CLDN23 CLDN3 CLDN4 CLDN7 CLK1 CLPS CLTB CLU CMBL CMPK1 COL18A1 COQ10B COTL1 COX17 COX5A COX6C COX7B COX8A COXFA4 COXFA4L3 CPEB4 CREBRF CREG1 CRIP1 CRYM CSKMT CTSC CTSE CTSH CWC25 CXCL3 CXCL5 CYB5A CYBA CYC1 CYCS CYP3A5 CYSTM1 DBI DDIT3 DDIT4 DDX24 DDX3X DEDD2 DEFB1 DEPP1 DIAPH2 DMBT1 DNAJB1 DNAJB6 DNAJB9 DNAJC3 DPYSL2 DST DSTN DUOX2 DUSP1 DYNLRB1 DYNLT3 EDEM3 EEF1A1 EEF1B2 EFHD2 EFNA1 EGLN3 EGR1 EHF EID1 EIF1B EIF4A2 EIF4G2 ELAPOR1 ELF3 ELOB ELOC ENC1 ENO1 EPCAM EPS8 EPS8L1 ERO1A ETFB EZR F11R F3 FAM20A FAM3D FAT1 FBXO21 FBXO32 FCGRT FGFR1OP2 FKBP4 FNBP1L FNDC3B FOS FOSB FOXQ1 FTH1 FUS FXYD2 FYB1 GADD45A GADD45B GALNT3 GAPDH GATM GCC2 GCNT3 GDF15 GFPT1 GFUS GLUL GNAI2 GNAS GOLGB1 GOLIM4 GOLM1 GOLM2 GOLT1B GP2 GPRC5A GPX2 GRB7 GSTA1 GSTP1 GULP1 H1-0 H1-10 H1-2 H2AC18 H2AZ1 H3-3B H4C3 HBP1 HCK HEPACAM2 HES1 HEXIM1 HINT1 HLA-C HMGB1 HMGN2 HMGN3 HNRNPA2B1 HNRNPAB HNRNPH1 HNRNPH2 HNRNPU HOMER2 HOXA3 HSD17B12 HSP90AA1 HSP90AB1 HSP90B1 HSPA1A HSPA1B HSPA5 HSPB1 HSPE1 HSPH1 HUWE1 ID1 IDH1 IDI1 IDS IER2 IER3 IER5 IER5L IFI6 IFITM2 IFITM3 IFRD1 IGFBP7 IL13RA1 IMP4 IQGAP2 IRAG2 IRF6 ISG15 ISG20 IST1 ITGB1 ITGB4 ITM2B IVNS1ABP JAG1 JMJD1C JOSD1 JUN JUNB JUND JUP KALRN KATNBL1 KCNE3 KCNJ15 KCNK1 KCTD12 KDELR2 KHDC4 KIT KLF4 KLF6 KLHL24 KLK10 KMT2A KRT18 KRT19 KRT8 LAMB3 LASP1 LBH LCN2 LDAF1 LDLR LEFTY1 LGALS4 LIMA1 LIPH LLPH LMO7 LPCAT4 LPIN2 LSM5 LSR LUC7L3 LYZ MACC1 MACF1 MACROD2 MACROH2A1 MAFF MAFK MAL2 MAP1LC3B MAP3K13 MAP7 MARCKS MARCKSL1 MAT2A MBP MDH1 MDK MEF2A MGAT1 MGAT4B MGST1 MGST2 MGST3 MICOS10 MIDN MIEN1 MIF MLPH MMP7 MORF4L2 MRPL14 MRPL23 MSLN MT-ATP6 MT-ATP8 MT-CO1 MT-CO2 MT-CO3 MT-CYB MT-ND1 MT-ND2 MT-ND3 MT-ND4L MT-ND5 MT1E MTMR11 MTREX MUC1 MUC13 MUC20 MXD1 MYADM MYH9 MYL12A MYL12B MYL6 MYO1B MYO6 MZT2A NAPA NBEAL1 NCOR1 NDRG1 NDUFB1 NDUFB3 NDUFC2 NDUFS6 NDUFS8 NDUFV2 NECTIN4 NET1 NFKBIA NFKBIZ NME1 NMU NNMT NPEPPS NPM1 NQO1 NR2F2 NUB1 NUDT4 OCIAD2 OCLN OGA OSER1 P4HA1 PAIP2 PARD6B PARK7 PBXIP1 PDIA3 PDLIM5 PDZK1IP1 PEBP1 PHB1 PHLDA1 PIGR PIK3CG PKN2 PLA2G4A PLAC8 PLAUR PLBD1 PLCG2 PLK2 PLS1 PMEPA1 PNPLA2 PNPLA8 PNRC1 POLR2K POU2F3 PPA1 PPP1CA PPP1R15A PPP1R1B PPP3CA PPP4R2 PRDX1 PRDX2 PRDX3 PRDX4 PRNP PRP4K PRSS1 PRSS22 PRSS3 PRSS8 PSAP PSMA3 PSME2 PTBP3 PTGES3 PTMA PTPN18 PTPN2 PTTG1IP PYGB QSOX1 RAB11FIP1 RAB21 RAB22A RAB27B RAB5IF RAD50 RALBP1 RAP1B RAP2B RASEF RASSF6 RBBP4 RBBP6 RBBP7 RBM3 RBM6 RBM8A RBP1 REG1A RESF1 RGS13 RHEB RHOB RHOC RHPN2 RIOK3 RMND5A RND3 RNF103 RNF145 RNMT RPAP2 RPL10A RPL15 RPL19 RPL22 RPL22L1 RPL23 RPL29 RPL3 RPL32 RPL4 RPL5 RPL6 RPL7L1 RPLP2 RPS10 RPS15A RPS2 RPS20 RPS26 RPS27L RPS3A RPS4Y1 RPS5 RPS6 RPSA RRBP1 RSRC2 S100A13 S100A14 S100A4 SAT1 SBDS SCNN1A SCP2 SCTR SDC2 SDC4 SDCBP2 SDR16C5 SEC61G SEC62 SELENOK SELENOW SEPHS2 SERBP1 SERINC2 SERP1 SERPINA1 SERPINA5 SERPINB1 SERPING1 SERTAD1 SFN SH3BGRL SH3BGRL3 SHOC2 SKAP2 SLC12A2 SLC20A1 SLC25A36 SLC25A5 SLC25A6 SLC38A2 SLC3A2 SLC40A1 SLC4A4 SLC67A1 SLC6A8 SLCO3A1 SLPI SMG7 SMIM22 SNX9 SOD1 SOD2 SOD3 SON SORBS2 SOX4 SOX9 SPAG9 SPIB SPINK1 SPINT2 SPP1 SPTAN1 SPTLC2 SQSTM1 SRP14 SRP9 SRSF5 SRSF7 STARD10 SUCLG2 SUCNR1 SUN1 SUPT5H SVIP TACSTD2 TAOK3 TAX1BP1 TCF25 TCF7L2 TCN1 TENT5A TESC TFF1 TFF2 TFF3 TFPI2 TGOLN2 THRAP3 TIMP1 TINAGL1 TJP1 TJP2 TKT TLE4 TM4SF1 TM4SF4 TMBIM1 TMBIM6 TMC6 TMED2 TMEM176A TMEM176B TMEM238 TMEM33 TMEM87A TNRC6B TOR1AIP2 TOR3A TPD52L1 TPM1 TPM2 TPR TRA2A TRA2B TRAK1 TRIM29 TRIM54 TSC22D1 TSPAN13 TSPAN3 TSPO TUBA1B TUBB TUBB4B TUFM TUFT1 TXN TXNIP TXNRD1 UBB UBC UBE2B UBE2H UBQLN1 UBXN4 UGCG UPF2 UQCR10 UQCRB UQCRH USP34 USP53 VDAC1 VDAC2 VEGFA VPS13A VPS13C VSIG2 WFDC2 XRCC5 YBX1 YIPF3 YPEL3 YPEL5 YWHAG YWHAZ ZBTB7A ZFAND2A ZFAND5 ZFHX3 ZFP36 ZFP36L2 ZG16B ZNF207 ZNF217 ZNF292
